Paper: PMC10932980
Source: Rummagene, which extracts columns of genes from supplementary tables. Genes are given as human symbols even where the study used another organism, and not in the table's order.

Column: fimmu-15-1295305.nxml-Table_1-Gene_name; fimmu-15-1295305.nxml-Table_2-Gene_name
Genes (9): ABRACL, CFAP58, HSFX1, IGBP1, KCTD8, KIAA0040, OXCT2, UBE2B, ZNF668

Column: Table_1.xlsx-Sheet2-Unnamed_4
Genes (594): ABCA7, ABRACL, ACTL10, ACTR1B, ADAM23, ADAMTSL4, ADAR, ADORA1, AFAP1, AFAP1L2, AHDC1, AHSA1, AK6, ALS2CL, AMOTL1, ANGPT2, ANKFY1, ANKLE2, ANKRD39, ANXA5, APLN, APOA2, APOC1, APOC3, APOO, ARAP1, ARHGAP10, ARHGAP17, ARHGAP20, ARHGAP24, ARHGEF18, ARL5B, ARMCX5, ASCL2, ASGR1, ASRGL1, ATL3, ATP1A1, ATP6V0A1, ATP6V0D2, ATRX, AUTS2, AXIN1, B4GALT2, BACH2, BATF2, BCAP31, BCL2L10, BCLAF3, BCR, BEGAIN, BEND2, BIN2, BIN3, BIVM, BLTP2, BRF2, BTF3, BUD13, C19orf12, C1QTNF8, C6orf47, CA7, CACNA1S, CALCR, CAMK2D, CAMSAP3, CAPG, CAPN12, CAPZA3, CARNS1, CBR4, CCDC107, CCDC88C, CCDC9B, CCHCR1, CCNJL, CCNQ, CD101, CD3D, CDC42SE1, CDHR4, CDK5R2, CDK9, CDKL3, CELA1, CEP170B, CFAP58, CFTR, CGNL1, CHMP7, CIRBP, CLCNKB, CLEC2B, CLEC6A, CLPSL2, CLU, CNPY2, CNTNAP2, COL25A1, COL6A5, COMMD7, COMMD9, COX14, COX6B2, COX6C, COX7B, CPA2, CPNE6, CPSF4, CPSF7, CPT1B, CREB3L2, CRIP2, CRTAC1, CRYBA2, CSTF2T, CTF1, CTSD, CUL7, CYP7A1, DAB1, DACH2, DCAF12L2, DCP2, DEF6, DHX58, DKK1, DLG5, DNAJC15, DNAJC28, DNAJC4, DPYS, DTD2, DTNA, DYNC2LI1, DYNLT4, DZANK1, E2F7, ECE2, EFNA1, ENDOD1, ENTPD4, ENTR1, ENTREP1, EPCAM, ERAP2, ESM1, ESS2, EVA1C, EVC2, EVL, EXOC4, F13B, FAAH2, FABP7, FAM110A, FAM133A, FAM76A, FAM9C, FBXL22, FBXL5, FBXO4, FBXO47, FBXW12, FBXW5, FER1L5, FGF16, FGFBP2, FHIP2B, FLCN, FLII, FLNA, FLVCR1, FMNL2, FMO1, FNDC11, FOS, GAL, GCK, GGA1, GHR, GK, GLI2, GLRX, GNA12, GNAI2, GNB3, GNGT2, GNL3L, GNRH1, GOLT1B, GPANK1, GPC6, GPER1, GPR19, GPR25, GPR26, GPR61, GPR82, GRPEL2, GSTM2, GZF1, H1-0, H2BC14, H2BC6, H3C1, H4C3, HERC5, HIGD1A, HIGD2A, HLX, HMG20B, HOXA5, HOXD4, HPS4, HSD17B10, HSFX1, HTR2B, IDH3B, IDH3G, IER2, IGBP1, IGBP1C, INF2, ISM1, JMJD7, JTB, KCNK2, KCNV2, KCP, KCTD8, KDM4D, KGD4, KIAA0040, KIF17, KIR2DL1, KIRREL3, KLF12, KLHL11, KLHL22, KPNA6, KRI1, KRT33B, KRTAP5-4, KRTCAP2, KYAT3, L3MBTL4, LAMTOR5, LCNL1, LEMD1, LETM1, LILRA4, LIMD2, LLGL1, LMF1, LORICRIN, LOXHD1, LPAR1, LRCH1, LRCH4, LRTM3, LSS, LTA, LTBP4, LZTR1, MAGOHB, MAIP1, MAN1B1, MANBA, MAOB, MAP2K2, MAP3K15, MAP3K3, MAPK10, MAPK7, MARCHF4, MAS1, MAT2B, MAVS, MBIP, MC2R, MCM8, MCTS1, MDFIC, MED16, MEI4, MFSD12, MGST2, MIDN, MIEF2, MIP, MLX, MMP28, MNMIP1, MOB3A, MOB4, MPP3, MPRIP, MROH9, MRPL57, MRPS18B, MRPS26, MRTFA, MS4A7, MT1E, MTA2, MTARC1, MTMR4, MYADML2, MYH10, MYO1B, MYO3A, NABP1, NACA, NACA2, NAGA, NBAS, NBL1, NCAM2, NDFIP1, NDN, NDST2, NDUFA1, NDUFA9, NDUFAF5, NEIL2, NEURL1, NEXMIF, NFIX, NKX6-1, NLRC5, NOC3L, NOL12, NOTUM, NPY5R, NSG1, NUDT18, NUDT3, NYAP1, OR2A1, OR2A4, OR2A42, OR2A7, OR2B2, OSER1, OXCT2, PAFAH1B3, PAK4, PALB2, PAPLN, PARP10, PBDC1, PCDH11X, PCDH17, PCDH19, PCDHB14, PCDHB4, PCDHB7, PCSK5, PDAP1, PDLIM2, PDLIM7, PET100, PEX12, PGBD4, PHF8, PHYHD1, PHYHIP, PICK1, PIGA, PIGU, PKD1L3, PKD2L1, PLCD4, PLEKHF1, PLIN2, PMM1, POLR1A, PPP1R18, PPP1R37, PPP1R9B, PRCD, PRDX4, PRKCQ, PRMT3, PRPF38A, PRPF4, PRR12, PRSS12, PSENEN, PSG9, PSMD5, PSORS1C2, PTGDS, PTPA, PTPN5, PTPRS, PUS10, PXDC1, QTMAN, RAB3D, RAB3IP, RAD23B, RADX, RAI1, RB1, RBBP7, RBCK1, RBFOX2, RBM26, RBM43, REEP3, RGS8, RHEX, RING1, RIOX1, RIPPLY2, RNF144B, RPGR, RPL18, RUNX1, S100A4, S1PR2, SAP18, SAP30, SATB2, SBF1, SCO2, SCRN2, SEC14L2, SELENOS, SEMA6C, SERGEF, SERPINC1, SETD1A, SFTPA1, SGSM3, SH2B2, SH3BP2, SH3BP5, SH3GLB1, SH3PXD2B, SH3YL1, SHB, SHQ1, SLC10A5, SLC24A4, SLC25A5, SLC30A10, SLC60A2, SLC6A1, SLC9B1, SLC9B2, SLITRK3, SLURP2, SMIM26, SMIM41, SNAP91, SNRNP48, SNRPB, SNRPB2, SNTG2, SOX5, SP140L, SPATA6L, SPOUT1, SPTA1, SRBD1, SRCAP, SREBF2, SRRM1, ST3GAL4, ST8SIA1, STK16, STRADA, STX12, STX7, SULT2A1, SYNGR2, SYT12, SYT3, TAF9B, TANC1, TAS2R14, TBC1D10A, TBPL2, TBX6, TCF20, TEF, TENM1, TEX11, TEX26, TEX261, TGFBR2, TGFBR3, THAP7, THBS3, TIGD3, TLR6, TMA7, TMBIM6, TMEM191B, TMEM225B, TMEM232, TMEM236, TMEM250, TMEM270, TMEM278, TMEM64, TMEM74B, TNNC2, TNNI3K, TOM1L2, TOP3B, TPT1, TRAM1L1, TRAPPC2B, TRIM9, TRMT1, TRMT2A, TSPAN14, TSPO, TSPYL6, TTL, TTLL1, TTLL12, TTLL13, TUBB, TXNL4B, TYK2, TYRO3, UBA7, UBE2B, UBE2D2, UBN1, UBQLNL, UCHL3, ULK4, UPF3B, URI1, UTS2B, VANGL1, VBP1, VPREB3, VPS29, VSIR, WBP1, WDR93, WFDC13, WIF1, WLS, WNT2B, WNT5B, WTIP, XCR1, XPO6, YME1L1, ZC3H7A, ZC3H7B, ZCWPW1, ZDHHC23, ZDHHC8, ZFHX4, ZFP28, ZFP91, ZFPM1, ZFYVE21, ZKSCAN1, ZKSCAN5, ZMAT5, ZNF132, ZNF165, ZNF25, ZNF318, ZNF343, ZNF462, ZNF468, ZNF471, ZNF488, ZNF564, ZNF569, ZNF586, ZNF600, ZNF624, ZNF628, ZNF646, ZNF668, ZNF71, ZNF800, ZNF829, ZNF865, ZNRF3, ZXDB
